Source: Rummagene, which extracts columns of genes from supplementary tables. Genes are given as human symbols even where the study used another organism, and not in the table's order.

Genes (307): MRPL10, AAMDC, CXADR, CASP1, CLIP2, SDCBP, UQCRQ, KIF13A, FBXW9, SIRAL1, CHMP1B, ELMOD2, C11orf98, GPN2, FBXO11, BNC1, UNG, ATP5PF, ZFAND5, SOAT1, SLC30A9, BAG1, NAXD, LMF2, COA6, VGLL4, BTF3, NECTIN4, POP7, MOB2, SCEL, CCDC9, MRPL30, TEPSIN, RPUSD2, STAT1, ADIRF, PTCD1, CMC1, AP4B1, HACD2, RNASEH1, LRRC42, SPCS1, NCOR1, TBC1D2B, KRIT1, ZC3H4, ASCC1, TUBAL3, DESI1, WDR76, TUBGCP5, TF, AKAP12, SPAG7, COQ6, TRIM44, APBB2, PDCD6, PPP4R2, ZNF512, NUDT19, BOLA1, ETNK1, TIMM29, POMK, COMMD7, NDUFAF6, NHSL3, IPO13, PJA2, MGLL, SNAP29, PTCD2, CNOT11, SORL1, ADAT2, DOP1B, CCNB2, SETX, COX7A2L, WASF1, FAM120C, NAB2, FAM120B, HSPA13, C1orf50, NFATC2IP, WDR47, MT-ATP8, MFSD6, SH3BGRL, MT-CO3, EXOG, YIF1A, CLIC3, SNAPC4, DNAJC5, YEATS2, DYNC2I2, APTX, TMEM70, S100A13, CACTIN, PRC1, KLHL7, CEBPB, NEURL4, RAB24, ZNF316, CLDN4, RDH11, PTPN3, TMEM256, IFT56, GPRIN1, YAF2, HYI, GMEB1, ELOVL1, LIMCH1, FZD2, AAGAB, OSMR, SLC7A6OS, VEZT, NSMCE3, GRK6, UBAP2, RBMS2, UBASH3B, INCENP, ABCG2, MFGE8, SLC20A2, ENSA, AGTPBP1, TBC1D10B, RAB2B, HPS5, EPS8L1, DMAC2, PLXNB1, ST14, MZT1, CLCN3, EPM2AIP1, GEMIN6, SLC39A14, RAD51, AHR, RPTOR, OXR1, COX7C, GFM2, P4HA2, ACTR6, SORBS2, MXRA7, GBP6, EDRF1, PIBF1, MTO1, BECN1, YIPF3, B4GALT5, MRPS11, SERPINB13, RETREG2, ZNF460, SMARCA1, EXPH5, MORF4L2, DGKZ, TMT1A, ITPRIP, RMND5A, TBP, LSM7, ZBTB7B, CDK18, IFRD2, S100A10, H1-0, PHAF1, RAD51C, PLPP2, ASF1B, GIT2, AASS, TCAF2, CHAF1B, ASB6, HYCC1, TBC1D17, GMNN, H3-7, IFT81, TP53I3, OIP5, KCTD10, SLC5A3, TUBB8, MRM3, ACP6, KHDC4, LGMN, MSI2, GGNBP2, KSR1, BCAS3, TCAF1, STK17B, SNIP1, GPR107, PTPN13, B4GALT3, RPL7A, MBNL2, SAMD4A, PTMA, CYLD, MT-CO1, HDGFL3, SCARB1, MT-ND1, INTS12, SLX9, RMND1, WDR73, POLR3B, HJURP, CADM4, MRPL40, ATP6AP1, MAGEA3, AFG1L, GLT8D1, PTPRA, GALNT12, NUDT4B, NDOR1, XPA, PKP1, POLR2D, ZC3HAV1L, HMGXB4, ANXA9, MTUS1, R3HDM1, WDR45B, USP8, RPS19BP1, HIRIP3, MRPL52, PAXIP1, BLTP3B, RPL7, SMG5, FBXL8, TRAFD1, DLG5, HMCES, NAT14, FGD3, ENOSF1, SMPDL3B, DHRS13, VPS37B, LYPD3, CHMP3, ZFP36L2, PTGS2, COX6C, FKBP11, TNFAIP2, PHLDB1, GOLPH3L, NUMBL, CEP170B, MEN1, MAP7, UPRT, ATP5MF, SLC1A3, GATAD1, RHBDD1, IFITM3, ZDHHC5, XPC, C6orf136, NME4, KNSTRN, EIF4ENIF1, CIZ1, UBAC2, COPRS, CHMP4C, PHC2, TOMM6, WDR62, TIPIN, CHML, RPS29, POLE4, CCDC90B
Column: 41421_2023_570_MOESM3_ESM.xlsx-Sheet1-Unnamed_2
Caption: 310 DEPs, including 172 upregulated and 138 downregulated proteins (Supplementary Fig. S4a and Dataset **S2**)  Dataset S2

Genes (398): ATP1A1, PRORP, TALDO1, RAD23B, VCP, AUH, EIF3C, LMO7, GDI2, PPP2R1A, NASP, RPL19, RPS11, ATP5PB, RRBP1, BOLA2, PSMA3, CCT4, CCT7, PAFAH2, FASN, HSPA9, YWHAG, UBE2V2, RPL4, AARS1, ETFA, ANXA1, S100A2, BCL11B, MYH9, CX3CL1, RPS4X, HSP90B1, PRDX6, CROT, SKP1, HSP90AA1, HSPA5, CHORDC1, RPL38, RPS3A, RPL28, PSMA1, TPR, TOMM70, ALDH1A3, SFXN1, EIF3B, SOD2, STK10, EEF2, NONO, RPL13, RPL27, ACTG1, GSTK1, NAT10, DCTN1, RPL9, CBR4, PDIA4, ATOX1, RPL36, RSF1, LDHB, YWHAQ, PARK7, GAPDH, TRAP1, CACYBP, SCP2, HSD17B10, GSTO1, ACLY, FUBP1, ARCN1, PLGRKT, RPL15, ANXA2, HSP90AB1, PSMA5, EIF2S3, DSP, RPL30, SEPTIN10, MDH2, RPL23A, DNAJA2, DLST, KRIT1, CAVIN1, MYBBP1A, CLIC1, TCP1, PHB1, WARS1, FBL, SMC3, PSPC1, SF3A3, ABCF1, KIAA1586, SBDS, RPL6, HMGB1, ACADVL, ARHGDIA, ATP5F1B, SOD1, H4C1, CALR, HSD17B4, ARPC2, RPL7, TPD52L2, YBX1, RPL21, FLNA, MAGEA4, ILF2, PGAM2, MYO6, PA2G4, BBS9, DDX5, H2BC12, CACNA1B, GGA1, RPS20, HSPB1, GOT2, PGAM5, ANXA3, SARNP, RPL7A, FUS, SEPTIN7, NUCLEOLIN, TXN, ALDOA, ATP5PO, WDR75, SFN, HNRNPC, PSME1, CALU, RPS12, CLIP1, MSN, YTHDF1, PPIF, SRP9, MAPRE1, ACTN1, SPATA31E1, ZMYM3, SRP14, H3-3A, ACAA1, PDHX, H2BC15, RPL13A, H2BC14, PSMC2, MYL12A, H1-2, FSCN1, TRIM33, PSMC3, RPL31, VDAC1, ATP5F1A, H3C15, RPS23, SEC23IP, SNU13, PBK, DDX21, RPL10, PRAG1, PRPF19, PRDX5, SMC2, KPNB1, S100A10, STIP1, PABPC1, IDH1, CALM3, RPS15, PLEC, SARS2, CREBBP, FBXO40, IARS2, CDC42, ACAD11, TMED10, RPS2, NOL8, PCBP2, YWHAB, PSMB2, AASDHPPT, NHP2, ACOT9, PDLIM2, RBBP7, GOLGB1, MTHFD1L, HNRNPA0, CA5B, RPL3, UBA52, TPI1, PKM, HSPA4, PTGES3, COX5A, HNRNPAB, GLUD1, SREK1, SF3B2, VAPB, BCAT2, HSPE1, MTCH2, H2AC12, CCT2, CSNK1G2, CAPNS1, SND1, LMNA, SSB, SERBP1, ENO1, NUDC, RPS24, DARS2, EIF1AX, PFN1, GNPAT, MYO9B, HNRNPU, YWHAZ, HNRNPD, PSMD7, MRPL39, SERPINH1, CCT5, DOCK7, STMN1, CCT6A, EIF2B1, DYNLL2, OXSM, PRMT1, DHX9, CAND1, EEF1G, HNRNPH2, KRT18, AIFM1, CCT8, ANP32B, LMNB1, HARS2, NME2, RPL27A, CENPF, FH, RCN1, RPL17, HSPD1, SUPT16H, NCOA3, HADHB, TUFM, HADHA, CAP1, PRKDC, RCC2, SRSF7, NUP153, AHNAK, PSMD2, HSPA1B, NUMA1, CAPZA1, TNFSF13B, ARF5, RBM4B, TIAL1, KLF3, PSMD13, PGK1, PSMC1, PRPS1, PPIB, RPL22, CCT3, RPS15A, PRKCSH, PPIH, CSE1L, EIF4A1, YWHAE, ACOX1, NOLC1, PDHA2, ANP32A, SAP18, H2BC18, ARPC5L, LASP1, PRRC2C, YWHAH, HSPA8, RPS3, KHSRP, RAB1A, ACTR2, NEB, LRPPRC, NPM1, PPIA, PDE12, USP14, S100A11, SSBP1, RPS19, SLC25A3, IMMT, FAM162A, PDCD4, LCP1, CFL1, HNRNPK, ALPK2, P4HB, TPT1, CANX, FKBP4, ABCE1, NAP1L1, GFM1, MKI67, TUBA1C, LARS2, TRIP11, RPL5, PDIA6, AHCY, RPS7, GPI, HNRNPA2B1, SNRPG, GATD3, H2BC5, NUDT5, ALDH7A1, ACTN4, H2AX, SHMT2, MRPL21, DNAJC10, TPD52, MCM2, PDIA3, SLC25A5, HSPH1, PHB2, EEF1B2, IMPDH2, LDHA, RPS16, SLC25A4, DDX27, CLIP3, COX4I1, RBMX, EIF5A2, RPS6, SPTAN1, EZR, TKT, CTTN, MAGOH, GNAT1, PDCD6IP, HNRNPA1, HIBCH, HACD2, HACL1, SYCP2, CS, UBA2
Column: 41421_2023_570_MOESM2_ESM.xlsx-Cell_Kbu-proteome-Unnamed_4
Caption: in Kbu but not other lysine acylation modifications in 5-FU-resistant ESCC cells (Supplementary Fig. **S1**)  Dataset S1

Paper: PMC10352258
